Gene lists read by software from the paper's tables and supplementary files (Rummagene). Names were converted to human gene symbols, whatever the organism studied; row order is not kept.

Genes (9): CCL2 GAPDH IL10 IL6 MAPK1 NLRP3 PTGS2 TJP1 TLR4
Column: DataSheet_1.docx-3-Gene
Caption: access to food and water. The composition of the mouse diet is provided in **Supplementary Table 1**  Click here for additional data file

Paper: PMC8339999
